Paper: PMC12119088
Source: Rummagene, which extracts columns of genes from supplementary tables. Genes are given as human symbols even where the study used another organism, and not in the table's order.

Column: elife-102301-fig1-figsupp1-data1.xlsx-1B-Unnamed_0; elife-102301-fig1-figsupp1-data1.xlsx-1C-Unnamed_0; elife-102301-supp2.xlsx-Sheet1-Unnamed_1
Genes (5): DSTYK RIPK1 RIPK2 RIPK3 RIPK4

Column: elife-102301-supp6.xlsx-Sheet1-Protein_of_interest
Genes (5): FADD IRF6 MLKL TICAM1 ZBP1
